Paper: PMC3772310
Gene lists read by software from the paper's tables and supplementary files (Rummagene). Names were converted to human gene symbols, whatever the organism studied; row order is not kept.

Column: v1.xml-Table_1-Unnamed_5
Genes (9): HHEX, CDKN2B, PPARG, TCF7L2, FTO, CDKAL1, KCNJ11, SLC30A8, IGF2BP2
